Source: Rummagene, which extracts columns of genes from supplementary tables. Genes are given as human symbols even where the study used another organism, and not in the table's order.

Genes (7): EPHB2 EPHA8 EPHB3 EPHA4 EPHA3 EPHB1 EPHA5
Column: toxics-13-00728.nxml-Table_2-Experimental_Group

Paper: PMC12473681
